Paper: PMC6567340
Gene lists read by software from the paper's tables and supplementary files (Rummagene). Names were converted to human gene symbols, whatever the organism studied; row order is not kept.

Column: sensors-19-02245.nxml--Unnamed_0
Caption: Binding Protein (TBP) genes were used as normalizing genes. Primers sequences are shown in **Table 1**  Forward and reverse primers used for quantitative PCRCYP1A1CYP2B6CYP2E1CYP3A4CK19GFPTBP
Genes (6): CYP3A4 CYP2B6 KRT19 TBP CYP1A1 CYP2E1
